Paper: PMC11388366
Gene lists read by software from the paper's tables and supplementary files (Rummagene). Names were converted to human gene symbols, whatever the organism studied; row order is not kept.

Column: pnas.2402913121.sapp.pdf-12-Unnamed_0
Genes (24): AHNAK APBB1 CD74 CGNL1 DAPK1 DPYSL2 DUSP1 EPAS1 HLA-DMA HLA-DOA HLA-DPA1 HLA-DPB1 HLA-DRA HLA-DRB1 HLA-DRB5 HLA-E LMO7 MME PER1 SELENBP1 SORT1 SPTBN1 TMT1A TNS1
